Paper: PMC6370896
Source: Rummagene, which extracts columns of genes from supplementary tables. Genes are given as human symbols even where the study used another organism, and not in the table's order.

Column: Data_Sheet_1.docx-0-Gene_Name
Caption: Zeng et al., 2017, we successfully prepared CEE beads (see Extended Experimental Procedure and **Supplementary Figures S2–S4**)  Click here for additional data file
Genes (140): ALYREF, ATP5F1A, MYH10, HSP90AB1, LYZ, DRG1, HSPD1, PABPC1, PSPC1, HNRNPH1, UBA52, RPS14, HNRNPK, TUBB6, EIF4B, JUP, MYH9, DSC1, TPM2, H2AZ1, ATP5F1B, RPL27, EIF4H, RPS9, RBP4, HSPA5, TUBA1A, CHTOP, KPRP, SERBP1, HSP90B1, ACTB, RPL4, RPL18, LTF, UBAP2L, RPS4X, ACTBL2, SFPQ, H1-5, RPS5, RPS19, TUBA4A, RTCB, RPS18, H4C1, S100A8, EEF1A1, RPS17, HNRNPA3, CAPRIN1, SBSN, TUBB4B, LMNA, DDX5, RBM14, DDX3X, RPS25, YBX1, RPL32, ACTA1, RPL15, RPS3, VIM, RPL13, TPM3, HSP90AA1, DDX17, H2BC5, RPL36, HNRNPA2B1, RBMX, RPL30, KRT13, MYH11, TUBB2A, LASP1, RPS7, RPL12, RPS13, SERPINB3, NONO, TUBB, PDAP1, AZGP1, DDX1, RCC2, HRNR, RAC1, H2AC4, RPS15, H2AC7, H1-4, RPL8, LCN1, DSP, LRRC59, SERPINH1, HSPA8, RPL28, RPS27A, RPL7A, MYL6, RPL19, TPM1, H2BC17, RPL7, FLG2, RPS10, BUB3, RPL35, RPS28, LMNB1, HSPA2, RPS16, HMGA1, CASP14, EWSR1, ACTC1, GAPDH, EIF4A1, ENO1, RPL23A, FUS, DCD, HNRNPU, HNRNPA1, RPL5, S100A9, H2AC21, ANXA2, HMGB1, TPM4, SARNP, EIF3D, DSG1, RPS3A, HSPA9, RPS20, G3BP1
